Paper: PMC7131892 (part 112 of 222)
Gene lists read by software from the paper's tables and supplementary files (Rummagene). Names were converted to human gene symbols, whatever the organism studied; row order is not kept.

Column: NIHMS1554664-supplement-Sup_DataSet_4.xlsx-GO_SCZ_AB-Unnamed_164
Genes (33): ACLY, AKAP7, AQP1, ARNT, BORCS5, CBL, CDC42EP5, CDK9, ELOVL7, FUT3, GATA4, HOOK1, ITGAM, KAT2B, KCNC3, KNTC1, LDB1, LRRC4C, MAL, METTL3, MEX3B, NOS3, NPR1, PCYOX1, PIK3R1, PPP1CC, PPP1R1B, RALGPS2, RGPD4, SCRIB, TRAF3, ULK1, ZC3H12A

Column: NIHMS1554664-supplement-Sup_DataSet_4.xlsx-GO_SCZ_AB-Unnamed_165
Genes (33): ARHGEF12, BLOC1S1, CDC42BPB, CHEK2, DNAJB1, DRD2, ERN1, ERRFI1, FASN, FOXO3, HAX1, HES1, HGSNAT, HPSE, LRRC4B, LRRD1, MUC7, NIBAN2, NR0B2, NUDT21, PAM, PDE2A, PRKAB2, PSMC3, PSMD9, RET, RHOH, RIPK1, SENP2, SEPTIN9, SOX2, TAS1R3, TMEM59

Column: NIHMS1554664-supplement-Sup_DataSet_4.xlsx-GO_SCZ_AB-Unnamed_166
Genes (32): ALCAM, AURKB, AXIN2, BAP1, CCND2, CDK12, CHP1, DPAGT1, ELOVL6, EXOC4, GLIPR1L1, HPS6, HTR3B, HYAL1, ITPKB, KCTD10, LAMTOR2, MAPK7, NEK1, PHACTR4, PPARG, PRKD1, RAP1A, SERPINF1, SPTSSA, SRGAP1, STX11, TFAP2A, TMIE, TRIM21, VIP, ZNF74

Column: NIHMS1554664-supplement-Sup_DataSet_4.xlsx-GO_SCZ_AB-Unnamed_167
Genes (32): ACAP3, ARHGEF2, B3GALT1, BRDT, CCT2, CDC25A, DAG1, DDC, DYSF, FOXP1, GNA12, GPR37L1, GRIK4, GRK1, ITSN1, LRRK2, MAP2K5, MEIS1, NEK6, NEUROG1, NF2, NRXN1, PER2, PFKFB3, PPARG, RGS14, SIPA1L1, SMAD3, SRRM2, TAF10, TMEM9, USP5

Column: NIHMS1554664-supplement-Sup_DataSet_4.xlsx-GO_SCZ_AB-Unnamed_168
Genes (32): AKR1C3, ALG14, BORCS7, CDC42SE1, CHP1, CHRNB1, CIRSR, CSNK1A1L, FSCN2, IFNA5, ITGB1, ITPKA, LAMTOR2, MAPKAP1, MOGAT2, NME1, PDIA3, PGK2, POLR2G, PPFIA1, PRKAA1, RNF123, RNF8, RRAGC, SLC25A38, STAT1, STX6, SYT11, TBC1D10B, TLR6, TRIM5, USH1G

Column: NIHMS1554664-supplement-Sup_DataSet_4.xlsx-GO_SCZ_AB-Unnamed_169
Genes (31): ACSM1, BCL11A, CD14, DAPK3, DOCK7, EPHB2, FBXO9, FGF2, FUT9, GPM6A, IFNA16, INSR, KDM3A, LLGL1, LRRK2, NME2, OTUD4, PADI2, PAK2, PEAK3, PLN, POM121, PTK2, RGMB, RPL27A, SERPINE2, SF1, SSTR4, TBX1, TCTA, TRIM22

Column: NIHMS1554664-supplement-Sup_DataSet_4.xlsx-GO_SCZ_AB-Unnamed_170
Genes (32): ARHGEF15, CAMK1D, CDC40, CDK15, CIAO2B, CTPS1, DGKZ, DLG2, DUSP1, ECE1, EPHB4, FBXL4, FHL2, GLYATL1, GPS1, INSR, KRAS, LPIN3, LRRC51, MUCL1, MYBPC1, NCF2, NF1, PDZK1, PIK3R1, SERPINF1, SLC38A2, TDG, TMC8, TMEM127, TWF2, USP49

Column: NIHMS1554664-supplement-Sup_DataSet_4.xlsx-GO_SCZ_AB-Unnamed_171
Genes (31): ALDH1A3, ANGPTL3, ATP6V0B, BMPR1B, CHRNA7, CHRNA9, CUL9, DAPK1, DDC, EPB42, ESR2, FADD, FOXK1, IL6ST, ITPR1, LIMS1, MEN1, MYL6B, NME6, POFUT3, PTK2B, PURB, RGPD4, RRAGC, RRM1, RUNDC1, SERPING1, SNRNP48, TAF1B, TBK1, TGFBRAP1

Column: NIHMS1554664-supplement-Sup_DataSet_4.xlsx-GO_SCZ_AB-Unnamed_172
Genes (31): ALOX5AP, BMP2K, BPGM, CACNA1C, CHEK2, CHML, CX3CR1, DDX19A, DLG4, DRD2, FAF2, GTF2A2, GXYLT2, IPO9, IRAK2, KCNE3, KDM1B, LRP4, MYO18A, NCAPG2, RAB29, RASA4B, RPSA, SLITRK6, SRC, STRN, TEX14, TGM6, TRAF6, TSPAN1, WASHC4

Column: NIHMS1554664-supplement-Sup_DataSet_4.xlsx-GO_SCZ_AB-Unnamed_173
Genes (31): ACVRL1, ANK3, ARTN, ATF2, BCL2L14, BHLHE40, CHRNA7, FADD, FASLG, FERMT3, GDNF, INPP5B, JAG2, MFHAS1, MORC2, MYO1D, NAT16, NCOA2, P2RX4, PDGFA, PDP2, PRKD1, RASGRP1, SKP1, SMG5, SNAP25, SVIL, USP39, VCP, VEGFB, VPS36

Column: NIHMS1554664-supplement-Sup_DataSet_4.xlsx-GO_SCZ_AB-Unnamed_174
Genes (31): ACAA2, CCL19, CD2BP2, CSNK1A1, DCAKD, DLG5, DOCK1, ENPP1, EPAS1, EPHA7, GRIN1, HSD17B4, IL12A, INPP5J, IPO13, KCNA3, MAP3K12, MAPK8IP1, MUC13, MYO5A, NPR1, OCSTAMP, OTUD1, PRDX6, ROR1, SPRN, SYT11, TBC1D4, TBC1D8, TOB1, TUT4

Column: NIHMS1554664-supplement-Sup_DataSet_4.xlsx-GO_SCZ_AB-Unnamed_175
Genes (31): ABRAXAS2, ADCY5, AHSP, AP3B1, ARHGAP19, CAVIN1, CCT7, CLOCK, CRBN, CRY2, CTSD, DPY19L1, ERBB4, FEM1B, GABRA5, GGT6, ITPR1, LPIN1, NET1, NTF3, PELI2, PIM3, PTPRO, RAB3GAP2, RANBP17, SNUPN, SPTAN1, SS18, STAM, SUMO1, TIRAP

Column: NIHMS1554664-supplement-Sup_DataSet_4.xlsx-GO_SCZ_AB-Unnamed_176
Genes (31): ADCY6, CHRM3, CRADD, CYP2J2, FGF23, GABRA2, GLUL, HAVCR2, IFNA10, INSIG1, ITLN1, KPTN, MYO1C, NCKIPSD, NFE2L2, NTRK1, PIP4K2A, PPIH, PSMC3, PTPRO, PYDC1, RALGAPA1, RBBP6, SIPA1, SOAT2, STXBP1, TAF4B, TAS1R2, UBE3A, ULK3, XXYLT1

Column: NIHMS1554664-supplement-Sup_DataSet_4.xlsx-GO_SCZ_AB-Unnamed_177
Genes (30): ARL2, BCR, CALM1, CBX4, CD2AP, CD36, CDKN2C, CLP1, DAGLA, EIF6, EPHB2, FLI1, GABARAP, GALNTL6, GRID2, HRAS, ITLN1, MAPK12, MAPKAP1, MYLK3, NPPA, PARK7, RAP2B, RGS8, RNF7, RPS9, SENP8, STX17, TMEM68, TTR

Column: NIHMS1554664-supplement-Sup_DataSet_4.xlsx-GO_SCZ_AB-Unnamed_178
Genes (31): ARHGAP1, B4GAT1, CDC42BPB, COPS2, DAB2IP, FADS2, GJA1, GNA13, HDAC1, IMPDH2, IRAG2, KIF13A, KRT8, LSM1, MAP3K7, MTOR, NTS, PDPK1, PDZD7, PFKFB2, PLAAT5, RERE, RRM2, SBK1, SCRIB, SLC2A4, SPOCK1, STRADA, TBC1D26, TMEM178A, USP4

Column: NIHMS1554664-supplement-Sup_DataSet_4.xlsx-GO_SCZ_AB-Unnamed_179
Genes (30): ABTB1, AGT, ANXA1, ANXA2, ARG1, ARHGAP8, ARHGEF2, CAPZA2, FUT1, GRIN2A, GRK5, HDGF, HMX3, HOMER1, IFNA2, MERTK, MINK1, MYO7A, PAFAH1B2, PFAS, POU4F1, RNF34, RPS21, SART1, SLC12A4, SLC31A1, SLC38A2, TAF10, TBC1D10C, TEK

Column: NIHMS1554664-supplement-Sup_DataSet_4.xlsx-GO_SCZ_AB-Unnamed_180
Genes (30): ARFGAP3, BCL2L1, CAMK4, CSNK1D, CSTF3, CTSV, CYC1, DOLK, DTNA, EGLN1, HMX2, HNF1A, KCTD16, LCK, LHX9, LRRK2, MAP3K3, MEF2D, MYL5, PLEKHG1, PSMD14, RABEP2, RPS7, SDC4, SYTL2, UBASH3B, USP54, UTRN, VAMP8, ZCCHC4

Column: NIHMS1554664-supplement-Sup_DataSet_4.xlsx-GO_SCZ_AB-Unnamed_181
Genes (30): ADCY8, ALG10B, ARNT, AUP1, CEBPG, CLK2, CPT1C, DAGLA, DHTKD1, DHX9, DIABLO, FAT4, FGG, FMN1, GRM1, IQSEC3, KNL1, MAPK4, PGAM5, PLCG1, PNPLA8, RPL38, RPN2, RPS6, SCN5A, SMAD3, SNX18, SRC, TSSK2, ZBTB17

Column: NIHMS1554664-supplement-Sup_DataSet_4.xlsx-GO_SCZ_AB-Unnamed_182
Genes (30): ADCY5, AGPAT2, AOAH, ASAP1, B3GALT6, EFNA5, ELMOD2, FGA, GNA14, HUNK, IFNA1, IFNLR1, IL6, LRP10, MYZAP, NME2, NME9, OTUB1, P2RX4, PADI2, POLR2L, PREB, RAB14, RGS21, SOX9, TBC1D15, TLR2, TMF1, UBASH3B, USP34

Column: NIHMS1554664-supplement-Sup_DataSet_4.xlsx-GO_SCZ_AB-Unnamed_183
Genes (29): B3GNT4, BAAT, BLOC1S1, CCZ1, CDC42EP4, COPS6, DNAJC13, DYNLL2, FASN, FGB, GNAQ, IL10, KCND2, LHFPL5, LYN, MTOR, NFKBIZ, NPC2, NRGN, NUMA1, PDCL3, PLK4, PRKAG1, PRKCA, PUF60, ROR1, SACK1C, ZNF622, ZNHIT6

Column: NIHMS1554664-supplement-Sup_DataSet_4.xlsx-GO_SCZ_AB-Unnamed_184
Genes (28): ARHGAP45, B3GNT5, BCL2, CLTA, DGKI, ELOVL6, GABRA5, GRIA1, HES5, ID3, KLF4, LRRK1, MAP7, MYH4, NR1I2, PCYOX1, PLAA, POLR2A, PRKACB, PRMT1, PSMD1, RTN4RL1, SLC17A5, TOP1, TTLL7, UPP1, USP39, USP8

Column: NIHMS1554664-supplement-Sup_DataSet_4.xlsx-GO_SCZ_AB-Unnamed_185
Genes (28): ADCY6, ATP6V0A2, BMPR1B, CDC42BPA, CEP290, CIT, DAB2IP, DR1, FUT2, GABPA, GRIP1, HADHB, MAPT, MICAL1, MTDH, MYO15B, PTEN, RXRA, SCARB2, SCRIB, SNRPE, STK38L, SUMO1, TADA3, TNIP2, TSKS, WDR11, XDH

Column: NIHMS1554664-supplement-Sup_DataSet_4.xlsx-GO_SCZ_AB-Unnamed_186
Genes (27): ABCC11, ANXA3, ARL6IP4, BECN1, CSNK1E, CYP1B1, DCAF1, DLL1, ENTPD5, GCNT4, GLUL, GPAT4, INO80E, KLF10, MAL, NFE2L2, OPTN, P2RX2, PPRC1, PROX1, PSD3, RGMA, RPL4, RTN4RL2, SEC24B, TLR4, ZDHHC16

Column: NIHMS1554664-supplement-Sup_DataSet_4.xlsx-GO_SCZ_AB-Unnamed_187
Genes (27): ARID1A, ARID5B, CAMK2D, CCZ1, CYP2C9, ENO4, ESCO2, FCER1G, GABARAPL1, GPS1, IFNA7, LYPD6, MOV10, MUC20, OPA1, PARK7, PIM1, PPP1CA, PREX1, RGS6, RPL15, SCN2A, SF3A3, SORCS3, TRAP1, VAMP1, VWC2

Column: NIHMS1554664-supplement-Sup_DataSet_4.xlsx-GO_SCZ_AB-Unnamed_188
Genes (27): ACSL5, ARFGEF2, ARHGEF37, ASCL1, ATF4, B3GNT8, BIN1, CENPF, CLTA, CYP2C8, EDEM3, LAMTOR4, LRFN2, MAFB, NAT1, NLRP6, OTUD3, PLK2, PPARGC1B, RELA, RIPK1, SAP18, SCUBE1, SHISA6, SMTNL1, SNRNP35, VPS37B

Column: NIHMS1554664-supplement-Sup_DataSet_4.xlsx-GO_SCZ_AB-Unnamed_189
Genes (27): ABI1, ACVRL1, ADAP2, BATF, CLN3, CSE1L, DOCK4, GRM7, GRXCR1, IFNA14, IFNB1, KALRN, LRP1, LRP8, MAN1B1, MYLK4, OGDHL, OTUD7A, PELI3, PSMD2, RAB20, RBM11, RNF19B, SCARB2, THRB, TLR2, ZNF541

Column: NIHMS1554664-supplement-Sup_DataSet_4.xlsx-GO_SCZ_AB-Unnamed_190
Genes (27): ARRB1, BEND6, BOK, C1QTNF5, CR1L, CREB1, DGKI, EFNA5, ELOVL2, FBXO2, GRTP1, HADH, IFNA13, IL34, LRRK2, MBOAT1, NWD1, PRKRIP1, RLBP1, RPLP2, SLC36A1, ST8SIA3, TOR1A, TTBK1, USP38, XPO5, ZBTB7B

Column: NIHMS1554664-supplement-Sup_DataSet_4.xlsx-GO_SCZ_AB-Unnamed_191
Genes (27): ADCY4, CABP1, CARD11, CERS6, CREBZF, DAB2IP, DPY19L2, EGFR, EREG, ETFBKMT, HMGN3, IFNA17, KIT, PIDD1, PMM2, PRKG1, PRTN3, PTPN14, RPS27, SF3B3, SH2B2, SLC12A4, STRC, SYT16, UCHL5, UCKL1, USP50

Column: NIHMS1554664-supplement-Sup_DataSet_4.xlsx-GO_SCZ_AB-Unnamed_192
Genes (27): BBS12, CDC20, CEBPA, FCER1G, FOXO3, GALNT11, GGA3, IFNA4, KATNB1, KCNB1, MAP2K5, NTF3, NTRK1, PAK2, PAPSS2, PEX5, POU4F1, PRPF40A, SDC4, SGSM2, SHC2, SPTLC3, SRC, STXBP1, TLK2, USP47, ZNF385A

Column: NIHMS1554664-supplement-Sup_DataSet_4.xlsx-GO_SCZ_AB-Unnamed_193
Genes (27): ADAR, AQP5, ATM, ATP8A1, CD247, CRIPTO, CSNK1D, CYP1B1, DCANP1, DPP4, HACD2, KIF14, MGARP, MPI, NAA16, NEK6, PCBP2, PDPK1, PPP1R9A, PSD4, PTGR2, RASA3, RNF41, RPS17, TADA1, TNNI3, UBB

Column: NIHMS1554664-supplement-Sup_DataSet_4.xlsx-GO_SCZ_AB-Unnamed_194
Genes (27): ABCC10, ADCY9, ARAP1, CD3E, CHEK1, DDX42, DIABLO, DPM3, EIF4A3, EPB41, G3BP2, JMY, LCLAT1, MVB12A, MYO1C, NFRKB, NR4A3, PRKCSH, PRKDC, PRPS1L1, PSPN, RPL35A, SLC27A2, TIFAB, UNC13C, USP35, ZNF385A

Column: NIHMS1554664-supplement-Sup_DataSet_4.xlsx-GO_SCZ_AB-Unnamed_195
Genes (25): AHNAK, ANXA3, B3GNT3, CDYL, CIB1, ESRRB, ETFA, EVI5L, GFRA4, GPR20, KALRN, KAT5, KIF20B, LATS1, LRRK2, NME1, PDPN, RPS27L, RPTOR, SLC22A6, SMAD1, TAL1, TAOK2, TNFAIP3, ZNF830

Column: NIHMS1554664-supplement-Sup_DataSet_4.xlsx-GO_SCZ_AB-Unnamed_196
Genes (25): ADSL, C3, CACNA1A, CARD11, CHRNB2, CYP1A1, EXOC6, FAF1, FUT7, H3-3A, HMGA2, ITGA1, MCF2L, MSX2, NFATC1, NLRP9, PPP3CA, RBM15, RNF146, SYTL1, TADA2B, TBC1D28, TSEN15, UBP1, USP32

Column: NIHMS1554664-supplement-Sup_DataSet_4.xlsx-GO_SCZ_AB-Unnamed_197
Genes (25): ACSM6, ANXA3, AQP1, ARC, AZIN2, BLOC1S4, CSNK1G3, CYP1A2, FBXL5, FFAR1, FKRP, GOLPH3L, IL20, JAZF1, LIME1, NAPB, NDUFA13, PLEKHG4, PLXNA4, RB1, RUSC1, TADA3, TAF12, TMEM79, TRAF3

Column: NIHMS1554664-supplement-Sup_DataSet_4.xlsx-GO_SCZ_AB-Unnamed_198
Genes (25): ADORA1, AP5S1, ASXL1, ATP5MF, BECN1, DLL1, GABPA, H3-3A, HCRT, MAP3K12, MUC16, NAA20, NFYB, NUDT7, PTPRF, RARA, RPS23, SCAF8, SHISA8, SRGAP3, STK32B, SYT14, TSSK4, UCHL3, WWOX

Column: NIHMS1554664-supplement-Sup_DataSet_4.xlsx-GO_SCZ_AB-Unnamed_199
Genes (24): AKT1, ATG14, DCC, EIF6, ENO4, ESR2, KCNN3, LLGL1, LRRK1, LYN, NOS1AP, PF4, PLXNB2, POLG, PPARGC1B, PTEN, RBMXL1, SHANK2, SLC35C1, SNAPIN, SORBS3, TGFBR2, UBE2B, ZDHHC24

Column: NIHMS1554664-supplement-Sup_DataSet_4.xlsx-GO_SCZ_AB-Unnamed_200
Genes (25): BLOC1S5, BMPR2, DDX47, DISC1, ECRG4, GCH1, GFRAL, GH1, GRIP1, GTF2A2, HCN3, IFI16, KATNB1, LYST, MGAT4C, NF1, NME2, OMD, PLEKHG3, TNIK, TRIM6, UCN, USP19, WDTC1, ZDHHC14

Column: NIHMS1554664-supplement-Sup_DataSet_4.xlsx-GO_SCZ_AB-Unnamed_201
Genes (23): ARID3C, BLOC1S2, CRTC3, CRY2, EXT1, FGD3, GRIN2B, HBA2, ISY1, LIPT2, MINK1, OBSCN, PDLIM5, PF4, PRKCD, RAF1, RAP1B, RGPD4, SLC27A3, SNAP47, TADA2B, TRIM67, USP16

Column: NIHMS1554664-supplement-Sup_DataSet_4.xlsx-GO_SCZ_AB-Unnamed_202
Genes (24): ARF1, ARHGEF12, ATP5MGL, CDK19, DEGS1, GABRG1, IDUA, LRIF1, METAP1, NF1, NLRC5, PSEN2, RAB3IP, RAD23B, RCE1, RPL14, SFR1, SNRK, STH, TBC1D14, TPGS1, TRAK1, VDAC1, ZDHHC21

Column: NIHMS1554664-supplement-Sup_DataSet_4.xlsx-GO_SCZ_AB-Unnamed_203
Genes (23): AKAP9, ALG12, APOD, APP, CASP9, CHCHD10, DAPK1, GABRB1, HOXA7, LAT, LPCAT4, MYOCD, NRG1, PDSS2, PSMD1, SCN1A, SLC9B2, SRGAP1, THNSL2, TMEM175, TMF1, TTN, VPS4B

Column: NIHMS1554664-supplement-Sup_DataSet_4.xlsx-GO_SCZ_AB-Unnamed_204
Genes (24): ADORA1, AREL1, ARRB2, AZIN2, BLOC1S3, DOCK4, FMC1-LUC7L2, GALNT9, HMGB2, INS, ITGA1, MAP3K7CL, PLAAT3, PRAM1, RAB5A, SCD5, SHH, SKI, SRC, STMN3, TAF1L, TBCK, TOMM20, WDR24

Column: NIHMS1554664-supplement-Sup_DataSet_4.xlsx-GO_SCZ_AB-Unnamed_205
Genes (23): ADCY1, BLOC1S2, BSN, CARD14, CASP3, CHMP7, CRIPTO, ELK4, EPHA5, EXOSC8, GNAI1, HTD2, HTT, MAPK13, MICAL2, NUDT14, SERGEF, SIPA1L1, SNAPIN, SNCA, TRIM24, VCPIP1, ZDHHC13

Column: NIHMS1554664-supplement-Sup_DataSet_4.xlsx-GO_SCZ_AB-Unnamed_206
Genes (22): ATP6V1F, BORCS6, CBR4, CDC42SE1, CLU, CTBP1, EGR2, GRIK2, HCN3, LRP4, LYN, NOS3, PHKG2, SGMS1, SNCA, SNX30, ST6GALNAC3, TLR3, TNFRSF11A, TRAF6, USP6, ZDHHC22

Column: NIHMS1554664-supplement-Sup_DataSet_4.xlsx-GO_SCZ_AB-Unnamed_207
Genes (21): A3GALT2, APP, BUB1B, CD68, CDK5, CSF2, CYP4V2, DDX54, ELP2, HBG2, MED27, MLLT11, MTOR, PNPLA2, PSEN2, PSMD2, PTK2B, SEC16A, SHC2, SRD5A1, YWHAZ

Column: NIHMS1554664-supplement-Sup_DataSet_4.xlsx-GO_SCZ_AB-Unnamed_208
Genes (21): AKT1, APC, ARHGEF15, BHLHE41, CASP4, CITED2, DDX47, DOCK6, FZD6, MBOAT4, MUC6, MYO10, NDUFS6, SCN1A, SLC44A2, SMAD2, SMG1, TMUB1, TONSL, TRIM25, USP6NL

Column: NIHMS1554664-supplement-Sup_DataSet_4.xlsx-GO_SCZ_AB-Unnamed_209
Genes (20): AFDN, AP1M2, BAALC, CCNB2, CIITA, FICD, GALNT17, IKZF4, MAML1, MAP3K7, NLRP12, PAM, RAB5A, RPS26, RUVBL1, SCRT2, SFXN1, SPOP, SYK, SYT8

Column: NIHMS1554664-supplement-Sup_DataSet_4.xlsx-GO_SCZ_AB-Unnamed_210
Genes (21): AQP3, BRAF, C1QTNF2, CARM1, CNTN4, EXOSC9, GLRA1, GPX1, IL31RA, KCNC2, LAMTOR1, MICAL1, MUC1, PAK4, PGAP6, RPL37A, RUNDC1, SHMT1, SRSF2, TENT4B, ZDHHC20

Column: NIHMS1554664-supplement-Sup_DataSet_4.xlsx-GO_SCZ_AB-Unnamed_211
Genes (21): ACSM5, AIG1, BOC, CHML, DCSTAMP, DOC2A, EPS8L1, G3BP1, GABRB3, HPS6, LDLR, NCOA3, PEX14, PINK1, POMK, RAD23A, RBBP6, RPL12, TAF6L, TNFSF12, USP37

Column: NIHMS1554664-supplement-Sup_DataSet_4.xlsx-GO_SCZ_AB-Unnamed_212
Genes (21): ACSM2A, BCL10, BCL2L2-PABPN1, BORA, CHD6, CPLX2, ERLIN2, GMEB1, HTR3A, ILK, INPP5B, NCAN, PRDX3, PSKH1, RAB11FIP4, RPL23A, RPL5, SEC24D, SLC51B, TMEM108, YOD1

Column: NIHMS1554664-supplement-Sup_DataSet_4.xlsx-GO_SCZ_AB-Unnamed_213
Genes (20): AUH, BST2, CACNG2, CCT8L2, CLEC1B, ENTPD5, EPHA5, KALRN, MYSM1, PRKCB, PSD2, RNF11, SHMT2, SPRY2, TBC1D5, TBC1D8, TRERF1, VTI1A, XCL1, ZDHHC23

Column: NIHMS1554664-supplement-Sup_DataSet_4.xlsx-GO_SCZ_AB-Unnamed_214
Genes (20): DGAT1, GCNT1, IL25, PKN3, PNPLA7, PRRT2, PTGES2, RABGAP1L, RBSN, RGL3, RPL10A, RUNX2, S100A8, SCNN1G, SNCA, SPDYE1, TTBK1, USP18, WWP1, ZNF281

Column: NIHMS1554664-supplement-Sup_DataSet_4.xlsx-GO_SCZ_AB-Unnamed_215
Genes (20): ASPNAT, BRSK1, CHP1, CNOT1, CRH, DENND1B, DIAPH1, FBN1, GATA4, GFAP, GIPC1, HBA1, KCNJ4, MYO5B, N4BP3, NEUROD1, PRKN, PTGES, RPS27A, SAR1B

Column: NIHMS1554664-supplement-Sup_DataSet_4.xlsx-GO_SCZ_AB-Unnamed_216
Genes (20): ADPRHL1, ARHGAP19, ASTN2, ATP6V1E1, BBS2, CDK9, EXOC4, FANCD2, GPAT2, HBM, HSD17B12, KBTBD4, LEO1, PBXIP1, PSMD13, SEMA4C, TAOK1, TENM2, TET3, VKORC1

Column: NIHMS1554664-supplement-Sup_DataSet_4.xlsx-GO_SCZ_AB-Unnamed_217
Genes (20): AASDHPPT, AQP2, B3GLCT, CACNA1B, CAP1, CHUK, CRH, DAB2IP, DMWD, ELF3, EPHA5, GRM5, LLGL1, MIA3, PRKCB, SIK3, SIPA1, SOX9, USP45, ZDHHC17

Column: NIHMS1554664-supplement-Sup_DataSet_4.xlsx-GO_SCZ_AB-Unnamed_218
Genes (19): ARL2, AXL, B2M, EXOSC9, FADS1, GSG1L, HEYL, MCRS1, NEK8, NFKBIE, PARD3, PI4K2A, PPT1, RAF1, RPS29, STXBP1, SYBU, TTF1, USP7

Column: NIHMS1554664-supplement-Sup_DataSet_4.xlsx-GO_SCZ_AB-Unnamed_219
Genes (20): ACLY, ARFIP2, CDK5RAP2, CYP17A1, EPB42, FUT4, GRIA1, HBE1, INSIG2, IRF2, MCRS1, MTDH, NFIB, OXSM, RGS14, RNF114, RPS6KA4, SFMBT1, TAX1BP3, ZDHHC11

Column: NIHMS1554664-supplement-Sup_DataSet_4.xlsx-GO_SCZ_AB-Unnamed_220
Genes (19): AKR1C2, CDKN2A, CHRNA5, DRD2, GTF2F1, HAND2, HBG1, KMT2D, MAN2A2, SCNN1B, SIGMAR1, STARD3, STX17, SUPT3H, TBC1D14, TBC1D26, TSSK3, USP22, VPS37A

Column: NIHMS1554664-supplement-Sup_DataSet_4.xlsx-GO_SCZ_AB-Unnamed_221
Genes (20): ACSL1, ACTR10, ARHGAP8, CITED2, COL3A1, DLG4, FADD, FEZ1, HBD, HIPK1, MED1, NLGN1, NTRK2, POFUT4, PSMD12, RPS6, TCF7L2, VPS8, WDR5, WNT1

Column: NIHMS1554664-supplement-Sup_DataSet_4.xlsx-GO_SCZ_AB-Unnamed_222
Genes (19): ARFGAP3, ARRB1, BATF2, COPS8, KLHL1, MAN1A2, MED30, MTSS2, NPR1, P2RY1, PARD3, PDK1, PPRC1, RPL23, RPL41, SEC13, SPTSSB, TGFBR2, VPS4A

Column: NIHMS1554664-supplement-Sup_DataSet_4.xlsx-GO_SCZ_AB-Unnamed_223
Genes (20): ADAM10, BCAN, CYP17A1, ELOVL2, GFPT1, GP9, GPM6A, MDM4, NFIL3, NKX2-2, NLGN2, NUAK2, OLAH, PGAM5, PSMF1, RBPJ, RIN2, RPS28, RPS3, SYNJ1

Column: NIHMS1554664-supplement-Sup_DataSet_4.xlsx-GO_SCZ_AB-Unnamed_224
Genes (20): ACOXL, AP3B1, CHRNB1, COMMD7, DRD2, GET4, KIF11, MBD5, MKKS, OGA, P2RY1, PRKCI, PRR5-ARHGAP8, PTPRA, RBCK1, SNF8, STAT3, TGM2, VTI1A, ZHX1

Column: NIHMS1554664-supplement-Sup_DataSet_4.xlsx-GO_SCZ_AB-Unnamed_225
Genes (20): ACSS1, ARHGEF11, ARL8B, B3GNT6, CIRSR, DCLK3, FEZ1, GABRA2, GLYATL3, GTF2A1, HBB, HECTD3, HMGA2, ID1, PSMB10, RGS21, TET2, VPS11, ZFPM2, ZNF804A

Column: NIHMS1554664-supplement-Sup_DataSet_4.xlsx-GO_SCZ_AB-Unnamed_226
Genes (19): ARID5B, ASTN1, BORCS8, CYP2U1, DLGAP1, FBXL12, HAS2, INPP5D, IPO8, ITGAV, KIRREL3, NSD1, SNRK, SORT1, UBA2, UBE2J1, USP17L10, VPS28, ZDHHC18

Column: NIHMS1554664-supplement-Sup_DataSet_4.xlsx-GO_SCZ_AB-Unnamed_227
Genes (17): AP2M1, BRD7, CPT1B, LAMTOR5, NETO2, OSTC, PDGFD, PRKCD, RIT2, ROR2, TAOK2, TDG, THRA, TIRAP, TYSND1, UBR4, VAV3

Column: NIHMS1554664-supplement-Sup_DataSet_4.xlsx-GO_SCZ_AB-Unnamed_228
Genes (17): ACVRL1, CAMKV, CDH8, CLSTN1, COPS2, GLT6D1, GLYATL2, IL18, LAMTOR5, NAPG, NR1D1, PIK3CD, PTPRK, RNF6, SIN3A, ZDHHC11B, ZNF385A

Column: NIHMS1554664-supplement-Sup_DataSet_4.xlsx-GO_SCZ_AB-Unnamed_229
Genes (17): ACP2, ADGRL3, CPT2, CYP4F11, DNAJB9, FASN, GPHN, LCAT, LMTK2, MAP3K12, MUC12, NRSN1, ROCK2, SIX1, STX5, TAF10, UBC

Column: NIHMS1554664-supplement-Sup_DataSet_4.xlsx-GO_SCZ_AB-Unnamed_230
Genes (18): AASDH, ACSM4, AHSP, CBLIF, FER, FOXB1, GPM6A, HERC2, IL2RA, MGAT4D, PEF1, PHKG1, PRKCB, PTEN, RPL17, SLC25A27, SMARCA4, WARS1

Column: NIHMS1554664-supplement-Sup_DataSet_4.xlsx-GO_SCZ_AB-Unnamed_231
Genes (17): ALG3, CDK5, CERS1, DLG2, DOCK2, JMJD1C, KLF13, NAB2, PARN, POU4F2, PPP1CA, PRXL2B, PSMA1, RNF6, TGFA, THY1, TMEM165

Column: NIHMS1554664-supplement-Sup_DataSet_4.xlsx-GO_SCZ_AB-Unnamed_232
Genes (17): ADAM8, ANK3, ATF4, CRPPA, CTSL, DAG1, FASTK, FIBP, FOS, GPAT4, MARVELD3, NAA80, NRGN, PDGFRA, PRKCI, USP6, YWHAB

Column: NIHMS1554664-supplement-Sup_DataSet_4.xlsx-GO_SCZ_AB-Unnamed_233
Genes (16): CADPS, CD3D, FBXO45, FOXP2, HPSE, KLB, MUC5AC, NEDD8, P2RX4, PDPK1, PTPRO, SAV1, SLC45A3, SYK, UCHL1, ZNF16

Column: NIHMS1554664-supplement-Sup_DataSet_4.xlsx-GO_SCZ_AB-Unnamed_234
Genes (16): ADIPOR1, BICDL1, CDC16, CHRNA9, CXADR, GABRA2, MTX1, MYOD1, OSCAR, OST4, POU4F1, RCOR2, SNX14, SYTL3, TOB1, WNK2

Column: NIHMS1554664-supplement-Sup_DataSet_4.xlsx-GO_SCZ_AB-Unnamed_235
Genes (16): ABCA1, ADRM1, C12orf76, CD63, DDOST, FOXA1, GRIA1, JAGN1, JMY, MELK, MICAL1, SAA1, SACS, SF1, SKAP1, THEM4

Column: NIHMS1554664-supplement-Sup_DataSet_4.xlsx-GO_SCZ_AB-Unnamed_236
Genes (16): ACTN4, ADGRF1, ALG11, BLOC1S1, CYP3A4, DST, E2F6, EXOSC2, HEG1, ILK, JUNB, KIF5A, NPAS4, PLEKHF1, RAB11FIP5, TP53

Column: NIHMS1554664-supplement-Sup_DataSet_4.xlsx-GO_SCZ_AB-Unnamed_237
Genes (16): ACOX1, AP1G1, ARHGDIA, CEBPG, CHRNA7, DOCK10, FAM168B, GALNT4, GNAQ, JUND, LTV1, MAPK7, PIK3CD, SIN3A, STAT5B, UBE4B

Column: NIHMS1554664-supplement-Sup_DataSet_4.xlsx-GO_SCZ_AB-Unnamed_238
Genes (15): BAIAP2, C1QTNF1, CCT8, CD164, CYGB, LATS1, LDB2, OTULIN, PRKCB, RASGRP4, RPTOR, SPOCK1, TAF4, TMEM127, VPS39

Column: NIHMS1554664-supplement-Sup_DataSet_4.xlsx-GO_SCZ_AB-Unnamed_239
Genes (16): ALOX15, ARHGEF4, BPGM, CD34, GATA5, GNS, HOMER1, LRRTM4, MAPK4, PLK1, POC1B-GALNT4, STX3, TIAM1, UBE2D2, VGLL2, WNT3A

Column: NIHMS1554664-supplement-Sup_DataSet_4.xlsx-GO_SCZ_AB-Unnamed_240
Genes (15): ACOT11, ATP23, CBLC, CCL19, CDK5R1, ITM2C, MAP3K10, PPARGC1B, SCAND1, SELP, SGSM1, SST, TBC1D4, USP29, UTRN

Column: NIHMS1554664-supplement-Sup_DataSet_4.xlsx-GO_SCZ_AB-Unnamed_241
Genes (15): ACP4, ADCY6, ASXL1, CCDC62, CDK12, GOLGA2, GRIN1, NODAL, NRG1, PRKAA2, PTPRK, RARG, RCBTB2, SELENOS, TMBIM1

Column: NIHMS1554664-supplement-Sup_DataSet_4.xlsx-GO_SCZ_AB-Unnamed_242
Genes (14): BCL10, BTC, CKAP4, DAPK3, KCTD12, LATS1, LCP1, LRP8, NEUROD2, NRSN1, PEX13, SP3, TBC1D21, UBE2G1

Column: NIHMS1554664-supplement-Sup_DataSet_4.xlsx-GO_SCZ_AB-Unnamed_243
Genes (15): CHRM4, DRAM1, ESRRA, FZD1, HPGDS, HTR5A, ID4, NFATC1, P2RY2, RAPGEF5, STRIP1, TBC1D16, THY1, ULK4, VPS4A

Column: NIHMS1554664-supplement-Sup_DataSet_4.xlsx-GO_SCZ_AB-Unnamed_244
Genes (15): BTBD3, DGKI, DUSP10, FABP1, HINFP, KDF1, KIT, MAP4K2, NR1H2, PRRT2, RALGPS1, ROBO3, SCRIB, TM6SF1, TRIB1

Column: NIHMS1554664-supplement-Sup_DataSet_4.xlsx-GO_SCZ_AB-Unnamed_245
Genes (15): BDH2, BRAF, BTBD2, CALCOCO2, DDN, DENND4C, KAT5, NRGN, PBK, PINK1, RAB13, RAB8A, RARA, SFN, STAT5B

Column: NIHMS1554664-supplement-Sup_DataSet_4.xlsx-GO_SCZ_AB-Unnamed_246
Genes (15): ADGRB1, CALM2, CRTC2, DPYSL5, FRS3, HJV, HPGD, HSD11B2, HSPBP1, NR0B2, SMARCC1, TRAF6, TRAPPC9, UCHL1, VMA22

Column: NIHMS1554664-supplement-Sup_DataSet_4.xlsx-GO_SCZ_AB-Unnamed_247
Genes (15): AGAP3, ANO6, CNNM4, CSNK1G1, CXADR, ELOVL7, GABRG3, PPARG, PTPN2, RILP, SCAI, SLC2A8, SYTL2, TONSL, TPRKB

Column: NIHMS1554664-supplement-Sup_DataSet_4.xlsx-GO_SCZ_AB-Unnamed_248
Genes (15): ACSL6, ANK2, BMAL1, EPHB1, FAM20C, GBA1, GRID1, HOOK3, KCNB1, LRRC14, RAN, SORL1, STK32A, STX17, ZHX3

Column: NIHMS1554664-supplement-Sup_DataSet_4.xlsx-GO_SCZ_AB-Unnamed_249
Genes (15): ANKK1, ATP6V1G1, CTBP2, DAGLB, FOXH1, ITPKA, MYBBP1A, P4HTM, PIK3R1, PPP1R9A, PTPRN2, RNF122, SH2B1, SLC8A1, VAMP5

Column: NIHMS1554664-supplement-Sup_DataSet_4.xlsx-GO_SCZ_AB-Unnamed_250
Genes (14): CCNB1, CTSV, DCLK2, DRAP1, ERBB4, FABP5, GRIN2A, PAM, PINK1, PTPN11, STXBP6, TAF6L, WBP2, ZFYVE27

Column: NIHMS1554664-supplement-Sup_DataSet_4.xlsx-GO_SCZ_AB-Unnamed_251
Genes (15): AKAP13, EDEM1, EGFR, GATA2, GRIA1, KCTD16, MYO7A, NR2F1, PCNA, PEX2, RPS6KA4, SPTBN5, SV2A, TBC1D10B, THBD

Column: NIHMS1554664-supplement-Sup_DataSet_4.xlsx-GO_SCZ_AB-Unnamed_252
Genes (15): ALOXE3, ARRB1, BCAR3, BMAL1, EPHA1, GIP, KIF5A, LRP5, PDE4B, PDP1, PPM1D, RUVBL1, TUT4, ZEB2, ZFPM1

Column: NIHMS1554664-supplement-Sup_DataSet_4.xlsx-GO_SCZ_AB-Unnamed_253
Genes (15): ACTC1, BASP1, CDKN2A, CHRM5, CRYL1, DUSP26, PLPP3, PRCP, PREB, PRKCE, PTPN11, RNF138, TIAM1, TMEM64, TRAPPC1

Column: NIHMS1554664-supplement-Sup_DataSet_4.xlsx-GO_SCZ_AB-Unnamed_254
Genes (15): ADIPOQ, ANKS1B, ATP13A2, CDC42BPG, CLOCK, CYP2C19, GATA2, GFI1, GGH, GHRL, GSC, NR2C2, PDCD6IP, PLCE1, RPS3

Column: NIHMS1554664-supplement-Sup_DataSet_4.xlsx-GO_SCZ_AB-Unnamed_255
Genes (15): ABI2, AGRP, F2, FEZ1, HACD1, MED6, NLRP3, NMNAT2, OLIG3, RNF41, SDCBP, SHC4, SOSTDC1, TMED10, UBQLN1

Column: NIHMS1554664-supplement-Sup_DataSet_4.xlsx-GO_SCZ_AB-Unnamed_256
Genes (15): ACTR2, BHLHE40, CYGB, DDR2, FES, KSR2, LIPC, RASGEF1B, SLC6A1, SYN3, SYT9, TAOK2, TBL1XR1, USP30, UTS2R

Column: NIHMS1554664-supplement-Sup_DataSet_4.xlsx-GO_SCZ_AB-Unnamed_257
Genes (15): AVPR1A, CSF1R, DMAP1, EIF2AK3, FBXO21, FGF2, GABRA5, KIF5B, MEIS2, NEUROD1, NRG1, RAP2B, SLC3A1, TIRAP, ZNF385A

Column: NIHMS1554664-supplement-Sup_DataSet_4.xlsx-GO_SCZ_AB-Unnamed_258
Genes (14): ANXA2, ATRAID, BICD1, EGF, KCTD1, LRP8, OS9, PPP1CC, S100A9, SGPL1, SHANK2, TP53RK, TSNARE1, ZHX2

Column: NIHMS1554664-supplement-Sup_DataSet_4.xlsx-GO_SCZ_AB-Unnamed_259
Genes (15): ACSM1, BCL2, CPAP, DGKI, DNAJC13, GNG3, H3C13, LCK, MOS, PCLO, PEX5, RERG, S100A12, TAF7, USP15

Column: NIHMS1554664-supplement-Sup_DataSet_4.xlsx-GO_SCZ_AB-Unnamed_260
Genes (15): ABAT, ACSF2, AP3S2, CACUL1, DIAPH3, ETS1, GRK2, MAPT, MDM2, RNF25, SLC49A4, SNX32, TOB2, UBXN1, ZBTB18

Column: NIHMS1554664-supplement-Sup_DataSet_4.xlsx-GO_SCZ_AB-Unnamed_261
Genes (15): AUTS2, CIB1, GRTP1, H3C13, HNF1A, KNCN, MAGI2, MAP3K11, NRIP1, PTPN14, SLC27A4, SPPL2A, STK36, SYT12, USP37

Column: NIHMS1554664-supplement-Sup_DataSet_4.xlsx-GO_SCZ_AB-Unnamed_262
Genes (15): ACAA2, ACTG1, BRINP3, FGF7, GP1BA, KCNB1, NAAA, NKX2-5, OASL, P2RX2, PLK3, PRKCI, RNF26, SH2D6, USP44

Column: NIHMS1554664-supplement-Sup_DataSet_4.xlsx-GO_SCZ_AB-Unnamed_263
Genes (15): ACTG2, ADRA2C, AIM2, DMTF1, GJA1, GPX4, IRF7, PELI3, PPP1R9A, SCARB2, SETD3, SGSM2, SHISA6, SNX33, VPS36

Column: NIHMS1554664-supplement-Sup_DataSet_4.xlsx-GO_SCZ_AB-Unnamed_264
Genes (15): AGFG1, ARHGDIA, BRSK2, CCT3, CYP2S1, ECPAS, ENPEP, LRRK2, MDFIC, NKX6-1, PINK1, PROS1, TOB2, UTRN, ZFP36L1

Column: NIHMS1554664-supplement-Sup_DataSet_4.xlsx-GO_SCZ_AB-Unnamed_265
Genes (15): ADORA1, ATR, CD34, ECI1, EGF, ERBB2, GP1BA, IKZF1, KMT5A, LMO2, PTPRK, SH2D5, SYNJ1, USP20, ZC3H12A

Column: NIHMS1554664-supplement-Sup_DataSet_4.xlsx-GO_SCZ_AB-Unnamed_266
Genes (15): ACOX2, ATP6V0D1, BANK1, CNIH2, DERL1, GABARAPL1, GRM7, HEYL, LILRB4, PDIK1L, PRKG1, SERPINI1, SH3GL1, SS18L1, TFCP2

Column: NIHMS1554664-supplement-Sup_DataSet_4.xlsx-GO_SCZ_AB-Unnamed_267
Genes (15): BCL2L11, CALM3, CYP4F2, EVI5L, GSTM4, HAND2, HEY2, IL33, MARCHF9, MITF, POU3F2, RAB1B, RPS6KB2, TRPV1, WDFY3

Column: NIHMS1554664-supplement-Sup_DataSet_4.xlsx-GO_SCZ_AB-Unnamed_268
Genes (15): ARHGEF19, BRSK1, CD8A, CLK2, CYP4F12, DHX9, ISG15, LUM, MUC1, PLA2G4F, PLAA, SRC, TBC1D10C, TLR3, UCN

Column: NIHMS1554664-supplement-Sup_DataSet_4.xlsx-GO_SCZ_AB-Unnamed_269
Genes (15): BLOC1S4, CHMP6, GRIK2, IRS1, KERA, MAP3K19, MED4, ORAI2, RNF38, SHH, SIPA1L1, SYTL1, THY1, UBE2L3, WDR5

Column: NIHMS1554664-supplement-Sup_DataSet_4.xlsx-GO_SCZ_AB-Unnamed_270
Genes (15): ADCY9, ANGPT1, CPT1C, DNM3, FZD6, GATA4, GNG2, LMTK2, PHETA2, POU3F1, PRTN3, RNF144B, SLC15A4, STRIP1, ULK1

Column: NIHMS1554664-supplement-Sup_DataSet_4.xlsx-GO_SCZ_AB-Unnamed_271
Genes (15): ARRB1, BCL9L, CDK5, CDK9, CTNND1, FASN, IFNA10, NF1, NIM1K, RGL1, SAMD9L, SHANK2, SYK, TTN, VPS33A

Column: NIHMS1554664-supplement-Sup_DataSet_4.xlsx-GO_SCZ_AB-Unnamed_272
Genes (15): AQP11, ARC, ARPC5, ELOVL6, GOLGA4, HASPIN, KRT16, MAP1LC3B, MRTFB, PHAX, POLR1E, PPEF2, RNF121, SIGLEC15, TAF3

Column: NIHMS1554664-supplement-Sup_DataSet_4.xlsx-GO_SCZ_AB-Unnamed_273
Genes (15): CALR, CYP4A11, FAM20C, GRM3, IQSEC1, IRF4, PLA2G1B, PRDX3, RXRA, SDCBP, SPACA3, SRC, TIAM1, TRIM46, WASHC5

Column: NIHMS1554664-supplement-Sup_DataSet_4.xlsx-GO_SCZ_AB-Unnamed_274
Genes (15): ADORA1, BTRC, CD3E, CLTC, EIF2B5, ETFDH, FOXF2, NGB, NRG1, P2RX2, PNPT1, RAB39A, SKOR1, TSSK6, ZNF675

Column: NIHMS1554664-supplement-Sup_DataSet_4.xlsx-GO_SCZ_AB-Unnamed_275
Genes (15): APPL1, ARRB1, CYP4F11, ERN1, FBXO11, H4C16, IFNA2, KCNC2, MCFD2, MTF1, NFASC, PJA2, PRKCB, RMC1, TBCK

Column: NIHMS1554664-supplement-Sup_DataSet_4.xlsx-GO_SCZ_AB-Unnamed_276
Genes (15): ACOT12, BMPR2, BRAF, CAMK2D, CKB, GAK, GTF2B, HECW2, NCOA6, NCOR2, NPC1, SLC4A5, TERF2IP, TRAPPC5, WDFY3

Column: NIHMS1554664-supplement-Sup_DataSet_4.xlsx-GO_SCZ_AB-Unnamed_277
Genes (15): AURKB, CCT2, CES2, CPEB1, DLL1, GREM1, IQGAP2, MAPK15, NACA, PRTN3, RPTOR, SKI, TACC2, UCN, USP8

Column: NIHMS1554664-supplement-Sup_DataSet_4.xlsx-GO_SCZ_AB-Unnamed_278
Genes (15): APBB1, BBS7, BSN, CLK3, GRID2IP, IFITM3, IST1, LDB1, MRTFA, NAB1, NCK1, NCOR2, PDP2, RASA1, SMAD3

Column: NIHMS1554664-supplement-Sup_DataSet_4.xlsx-GO_SCZ_AB-Unnamed_279
Genes (14): ACSM6, CDC25C, CSNK1A1L, EGF, GRM2, HNRNPD, HSPG2, ILK, LYN, MAFG, MTOR, NOD2, TCF4, TRAPPC6B

Column: NIHMS1554664-supplement-Sup_DataSet_4.xlsx-GO_SCZ_AB-Unnamed_280
Genes (15): ABCD2, ANXA2, BBS7, CREG1, GRIN2B, PAK2, PPP1R9A, PRMT6, PRSS12, PSD2, RHEBL1, RIC3, RNF185, SRC, ZNF136

Column: NIHMS1554664-supplement-Sup_DataSet_4.xlsx-GO_SCZ_AB-Unnamed_281
Genes (14): CTSK, GFRA3, GRIK2, L3MBTL3, MAML3, MAPK15, NFKBID, PINK1, PRDM5, PRICKLE1, SERPINA1, STAT5B, TMPRSS5, VPS33B

Column: NIHMS1554664-supplement-Sup_DataSet_4.xlsx-GO_SCZ_AB-Unnamed_282
Genes (14): ARID5A, CUL4A, FBXW5, HCN1, HTR3A, LEF1, LEP, LMTK1, MAFB, PDGFA, RASGEF1C, SNAPIN, TMED9, TRAPPC9

Column: NIHMS1554664-supplement-Sup_DataSet_4.xlsx-GO_SCZ_AB-Unnamed_283
Genes (14): BGLAP, CTNNB1, DAAM2, GABARAPL1, HRNR, IFNAR2, LMTK2, LPL, MAP1A, PRKAG1, PRKN, S100A7, SND1, USP3

Column: NIHMS1554664-supplement-Sup_DataSet_4.xlsx-GO_SCZ_AB-Unnamed_284
Genes (14): ASCL1, CDK5, CX3CR1, EIF6, ENDOG, FGD2, HGS, IFNA1, LIMK2, PHF2, PML, PSEN2, SV2A, UCP3

Column: NIHMS1554664-supplement-Sup_DataSet_4.xlsx-GO_SCZ_AB-Unnamed_285
Genes (14): ACE, ACOT4, ARL8A, CAMK1D, DET1, EFNA4, HEPACAM, LGALS9, MAFK, PMEL, SRR, TDG, TFDP1, TIAM2

Column: NIHMS1554664-supplement-Sup_DataSet_4.xlsx-GO_SCZ_AB-Unnamed_286
Genes (14): ACAD9, ANKFY1, ATP6V1C2, CALM3, EGFR, F5, FADD, NCOA6, NME2, OTX2, RB1, TBK1, TGFB1I1, WNT10B

Column: NIHMS1554664-supplement-Sup_DataSet_4.xlsx-GO_SCZ_AB-Unnamed_287
Genes (14): BRSK1, CAPZA2, CEBPA, CHEK2, COPS3, DENND2A, ERFE, GLMP, KCNC2, PNOC, PYDC1, STK11IP, TCF12, ZPBP2

Column: NIHMS1554664-supplement-Sup_DataSet_4.xlsx-GO_SCZ_AB-Unnamed_288
Genes (14): ALOXE3, APBB1, BLOC1S4, DOCK5, GID4, GTF2A2, IFNA7, KIF5C, LDB1, LYN, PLAC8, PRKD1, SHC1, UBB

Column: NIHMS1554664-supplement-Sup_DataSet_4.xlsx-GO_SCZ_AB-Unnamed_289
Genes (14): ALOX12B, CLEC5A, CX3CR1, FOS, GC, IFNA14, ILK, INSIG1, NCOA2, NRBP2, SFMBT2, SH2B2, TOM1L1, USP6NL
